Paper: PMC11345230
Source: Rummagene, which extracts columns of genes from supplementary tables. Genes are given as human symbols even where the study used another organism, and not in the table's order.

Column: Table2.XLSX-Table_S2-RBP
Genes (130): AATF ACO1 ADAR AGGF1 AKAP1 AQR ATP5F1C AUH BCLAF1 BOP1 CALR CCDC124 CIRBP CKAP4 CPSF6 CSTF2 CSTF2T DDX21 DDX24 DDX27 DDX28 DDX47 DDX5 DDX52 DDX6 DNAJC2 DNAJC21 DROSHA EEF2 EFTUD2 EIF2S1 EIF2S2 EIF3A EIF3D EIF3G EIF4A3 EIF4B ETF1 EWSR1 FAM120A FASTKD2 FTO FXR1 G3BP1 G3BP2 GLRX3 GPKOW GRSF1 GRWD1 HNRNPA0 HNRNPA2B1 HNRNPAB HNRNPC HNRNPD HNRNPK HNRNPL HNRNPLL HNRNPU HNRNPUL1 IGF2BP2 ILF2 KHDRBS1 KHSRP KIF1C KRR1 MAGOH MAK16 MATR3 MBNL1 METAP2 NAA15 NCBP2 NELFE NONO NPM1 NSUN2 NUSAP1 PABPC1 PARN PCBP1 PES1 PHF6 PKM POLR2G PRPF4 PRPF8 PSIP1 PTBP1 QKI RBM15 RBM17 RBM22 RBM25 RBM34 RCC2 RECQL RO60 RPLP0 RPS19 RPS3 RPS3A RRP9 SAFB SART3 SF1 SF3B1 SF3B4 SFPQ SLBP SNRNP200 SNRNP70 SRPK2 SRSF1 SRSF3 SRSF5 SRSF9 SUPT6H TAF15 TARDBP TIA1 TRA2A UPF1 UPF2 UTP3 WDR3 WDR43 WRN YBX3 YTHDC2 ZNF622

Column: Table2.XLSX-Table_S2-pPAS_host_gene
Genes (145): ABHD13 ACSBG1 AGPAT5 AK4 AKAP8 AP1G1 AP3S2 APPBP2 ARPP19 ARSB ASB6 ASF1A ATG2B BCAT1 BCR BNIP2 BRD3OS BRD4 C12orf43 CAND1 CBFA2T2 CCDC127 CCDC152 CCDC25 CDC27 CDS2 CENPP COA7 CSTB CYB5R4 DDX51 DELE1 DERL2 DMAC2L DPY19L4 DYM EHD4 EMC2 EMG1 EP400 EPB41L1 ERCC8 ERLIN2 ETF1 FBXO21 FBXO9 FDX1 FEM1C FKBP15 GALNT2 GDF11 GNA13 GNG7 GPCPD1 GPI HAUS2 HEBP2 HEXA IFITM10 IL6ST INIP JADE2 KRABD2 KRR1 LETM1 LRP10 MEF2D METTL2A MR1 MRPS23 MRRF MYO6 NAA40 NCS1 NDOR1 NEDD4L NEO1 NFIB NTPCR NUDCD1 PACRGL PACS2 PANK2 PCGF5 PEX26 PKNOX1 POLI PPM1K PRORP PRRC2B PSEN1 RAB30 RAB3IP RAP1GDS1 RASAL2 RCHY1 RILPL1 RNF115 RNF41 RRP15 RSF1 RTRAF SAR1B SC5D SCYL3 SETX SLC25A3 SLC43A2 SLC9A8 SMAD2 SMAD4 SMU1 SNX2 SPECC1 SPOUT1 SPRED1 SRD5A1 SSX2IP STK24 STX17 TBC1D1 TMEM65 TMX4 TNPO1 TPST2 TRAF1 TRAPPC9 TRIOBP TRUB2 VAPA VMA12 VPS4A VTI1B ZIK1 ZMYM4 ZNF134 ZNF211 ZNF254 ZNF510 ZNF558 ZNF626 ZNF708 ZNF844 ZZEF1 ZZZ3

Column: Table3.XLSX-Table_S3-gene_name
Genes (783): ABCA1 ABHD13 ABHD2 ABL1 ABLIM1 ACACB ACOT13 ACSBG1 ADAM12 AEN AFAP1 AGAP2 AGO1 AGO2 AGPAT3 AGPAT4 AGPAT5 AK3 AK4 AKAP11 AKAP8 ALAD ALDH5A1 ALG1 ALG11 ALG9 AMACR AMD1 AMOTL1 ANKRD12 ANKRD9 AP1G1 AP3M1 AP3S2 AP4E1 APBB2 APCDD1 APPBP2 ARFGEF2 ARHGAP19 ARHGAP35 ARHGAP42 ARHGAP5 ARHGEF12 ARK2N ARL1 ARL3 ARL5B ARNT2 ARPIN ARPP19 ARRB1 ARSB ASB6 ASB7 ASF1A ATG14 ATG2B ATMIN ATP2B1 ATP8B2 ATXN1 ATXN7L3 B3GALNT2 B3GAT2 B4GALNT1 BAG4 BAG5 BAHCC1 BAZ2A BBS10 BCAT1 BCL2 BCR BICRAL BMF BMP7 BNIP2 BPTF BRD3 BRD3OS BRD4 BTBD7 BTN3A1 BTRC C12orf43 C18orf32 C1orf198 C1orf21 C1orf226 C2CD2 C5orf22 C6orf89 CA12 CABLES2 CAND1 CARHSP1 CBFA2T2 CBX5 CCDC25 CCDC6 CCND2 CCNT1 CCSAP CCSER2 CD2BP2 CD59 CDC27 CDC42BPA CDC42SE1 CDK19 CDS2 CENPP CEP104 CERK CFL2 CGNL1 CHD9 CHST11 CILK1 CIPC CLEC16A CLPB CLTC CNIH1 CNIH4 CNOT6 CNOT7 CNP COA7 CPEB2 CRAMP1 CRTC1 CSTB CSTF1 CTDSP2 CTNNBIP1 CUL2 CX3CL1 CYB5D1 CYFIP1 CYP2U1 CYP4V2 CYRIB DAAM2 DBT DCAF10 DCAF12 DCTN5 DCUN1D3 DDI2 DDR2 DDX51 DDX54 DDX6 DELE1 DERL2 DESI1 DESI2 DGCR2 DHX33 DIP2A DIP2B DIP2C DISP1 DIXDC1 DLG2 DMAC1 DMAC2L DNAJC21 DNAJC3 DNAL1 DNM1L DOT1L DPP8 DPY19L4 DPYSL3 DR1 DSTN DSTYK DYNLL2 DYRK2 DZIP1 E2F3 EEA1 EFCAB11 EHD1 EHD4 EIF3F EIF4EBP2 EIF5 ELP2 EMC1 EMC10 EMG1 ENAH ENGASE ENTPD1 EP400 EPB41 EPB41L1 ERC1 ERLIN2 ERO1A ETF1 ETS1 EVI5 EXD2 EXOC5 EYA3 F2R FAF2 FAM111A FAM168A FAM53C FAM76A FAM8A1 FBN1 FBXO21 FBXW11 FECH FEM1C FERRY3 FGF2 FITM2 FKBP15 FNIP1 FNIP2 FOXJ3 FOXO1 FOXO3 FRMD4A FRMD6 GAB2 GABPA GALNT10 GALNT2 GAPVD1 GASK1B GATAD2A GDF11 GGPS1 GID4 GID8 GINS4 GIT2 GJA1 GLCE GMEB2 GNA11 GNA13 GNAO1 GNE GNG4 GNG7 GNS GPATCH8 GPCPD1 GPI GPR107 GPR180 GPX8 GRPEL1 GRPEL2 GRSF1 GSE1 GSPT1 GSTM3 GTF3C4 GTPBP4 GXYLT1 HAPSTR1 HAS2 HAUS2 HAUS6 HEATR6 HELZ HEY2 HEYL HGSNAT HIPK1 HLA-DOA HLCS HTT IFFO2 IFI44L IFT38 IGF1R IGF2 IGSF3 IL6ST ILF3 ILRUN INIP INSR IPPK IRS2 IST1 ITPR2 JAM3 KANK2 KAT6A KATNAL1 KCNE3 KCNMB4 KCTD21 KDM4B KDM5A KHNYN KIAA1191 KIF2A KITLG KLF12 KLF9 KLHDC2 KLHL21 KLHL28 KLHL36 KLHL42 KNOP1 KPNA6 KRR1 LAMTOR3 LARP1 LATS1 LCORL LDLRAD4 LETM1 LGR4 LIFR LIG3 LIMA1 LIN7A LIX1L LMO4 LNX2 LPCAT2 LRCH1 LRP10 LRP3 LRP4 LRPAP1 LRRC57 LRRC8B LSM11 LYNX1 MAN1C1 MAP2K4 MAP3K1 MAP9 MARCHF8 MARK2 MBD2 MBD3 MBLAC2 MBTD1 MCC MCF2L MCU MEAK7 MEF2D MEGF9 METTL2A MFHAS1 MGA MIMS1 MIS12 MLLT11 MMP16 MNT MOB3A MOB3C MR1 MRE11 MRPL50 MRPS23 MSANTD7 MSRB3 MTDH MTF1 MTMR12 MTMR3 MTSS1 MTUS1 MXD4 MYO5A MYO6 N4BP1 N4BP2 NAA40 NACC2 NANP NAV1 NAV2 NCOA2 NCS1 NDFIP2 NDOR1 NDRG3 NDUFV3 NEDD4 NEDD4L NEDD9 NEO1 NEURL1B NFASC NFATC3 NFIA NFIB NFIC NFYA NHLRC3 NIN NLE1 NLN NOL4L NOL9 NOTCH2 NPLOC4 NPTXR NR2F2 NSD2 NSUN4 NTPCR NUBPL NUDCD1 NUDT12 NUDT21 NUDT3 NUFIP2 NUP155 NUP50 OAS3 OLFML2A OSBPL2 OSBPL8 OTUD7B OTULIN PACS2 PAGR1 PALM2AKAP2 PALS1 PAN3 PANK2 PANK3 PAPOLA PARVA PCDH12 PCYT2 PDCD2 PDE4A PDIK1L PDPR PDS5A PDXK PDZD8 PECAM1 PER3 PEX2 PGM2L1 PHF21A PHKB PI4K2A PIK3R1 PIK3R3 PIP4K2A PIP4K2B PITPNC1 PKNOX1 PLCG1 PLPPR4 PLXDC2 PLXNA2 PMEPA1 PNMA2 POLE3 POLI PPHLN1 PPM1A PPM1K PPP2R2A PPP2R2D PPP2R5E PRDM10 PREX2 PRICKLE1 PRKAB2 PRKCA PRORP PRPF38A PRPF38B PRR29 PRRC1 PRRC2B PRXL2A PRXL2C PSD3 PSEN1 PSKH1 PTGR3 PTPN21 PVR PXMP4 PYROXD1 QKI QRSL1 RAB14 RAB18 RAB23 RAB3GAP2 RAB5B RAB8B RAD1 RAD50 RANBP10 RAP1GDS1 RAPGEF1 RAPGEF2 RAPGEF6 RASSF2 RASSF3 RBBP9 RBCK1 RBFOX2 RBM12 RBM26 RBPJ RC3H1 RCHY1 RCOR1 REEP3 REST RFFL RFLNB RGS16 RHOU RIC8B RICTOR RILPL1 RIPK1 RND2 RNF115 RNF144B RNF24 RNF38 RNF4 RNF41 RPRD1A RPRD1B RPS6KA2 RPS6KB1 RRAGD RREB1 RRP15 RRP7A RSBN1 RSF1 RSL1D1 RTRAF RXRA S100PBP S1PR2 SAMD4A SAP30L SAR1B SASH1 SBNO1 SC5D SCYL3 SDC3 SEC22B SEC24A SEC63 SEMA5A SERPINB9 SESN3 SETD6 SETX SF3A1 SFT2D2 SGTB SH2B3 SH3BP2 SH3GLB1 SIN3A SIN3B SINHCAF SLC16A9 SLC23A2 SLC25A3 SLC25A30 SLC30A1 SLC31A1 SLC35D1 SLC36A1 SLC37A2 SLC46A1 SLC7A1 SLC9A8 SMAD4 SMARCA5 SMARCE1 SMCR8 SMG1 SMU1 SMYD4 SNIP1 SNN SNRNP48 SNX29 SOAT1 SOCS4 SORT1 SPART SPATA6 SPECC1L SPIN1 SPIRE1 SPOCK2 SPOUT1 SPPL2A SPRED1 SPRING1 SPTLC2 SPTSSA SPTY2D1 SRCAP SREK1 SREK1IP1 SRGAP2 SRSF3 SSX2IP ST3GAL2 STAT3 STK24 STK38 STK40 STX17 SUMO2 SURF6 SUSD6 SYK SYT11 SZRD1 TAF10 TAGLN TBC1D1 TBC1D16 TEAD1 TEF TGM2 THNSL1 TIAL1 TIMP3 TLK2 TLN2 TM9SF4 TMCO1 TMED5 TMED8 TMEM170B TMEM192 TMEM245 TMEM33 TMEM59 TMEM65 TMX4 TNFRSF10B TNKS TNPO1 TNRC6C TOM1L2 TOR1AIP2 TP53INP2 TPCN1 TRAF1 TRAM2 TRAPPC9 TRIM2 TRIM44 TRIOBP TRIP11 TRMT5 TRUB2 TSC1 TTBK2 TTC39C TTPAL TUBA1C TULP4 TXLNA TYSND1 UBE2D3 UBE2G1 UBE2I UBE2R2 UBE4A UBOX5 UBQLN4 UBR2 UBTF UCHL5 UEVLD UNC5B USP14 USP24 USP32 USP46 UTP15 VAPA VAPB VASH1 VCPIP1 VMA12 VPS13D VPS33A VPS4A VTI1B VXN WAC WAPL WASF2 WASF3 WBP11 WDFY2 WDR36 WDR5 WDR7 WIPF2 WIZ WSB1 XPO4 XPOT YAP1 YPEL1 YY1 ZBED11 ZBED4 ZBTB10 ZBTB24 ZBTB34 ZBTB40 ZBTB43 ZDHHC21 ZFAND5 ZFYVE16 ZIK1 ZKSCAN8 ZMIZ1 ZMYM4 ZNF121 ZNF134 ZNF180 ZNF181 ZNF207 ZNF211 ZNF227 ZNF254 ZNF260 ZNF263 ZNF264 ZNF267 ZNF383 ZNF391 ZNF490 ZNF496 ZNF507 ZNF510 ZNF532 ZNF548 ZNF558 ZNF569 ZNF708 ZNF770 ZNF790 ZNF829 ZNHIT6 ZNRF1 ZNRF3 ZSCAN29 ZYG11B ZZEF1 ZZZ3
